Paper: PMC7815847
Gene lists read by software from the paper's tables and supplementary files (Rummagene). Names were converted to human gene symbols, whatever the organism studied; row order is not kept.

Column: 41467_2020_20674_MOESM7_ESM.xlsx-Sheet1-Supplementary_Data_3_List_of_CPSF_core_targets_with_CPSF-dependent_differential_IpA
Caption: IpA sites. This identified a total of 14 genes (Fig. 5a and Supplementary Data **3**)  Supplementary Data 3
Genes (14): ALOX15B ATP12A CLSPN ENDOV GAA GRHL3 KIF14 LEMD1 LMF1 LYNX1 PNLIPRP3 SHCBP1 TMC4 ZNF862

Column: 41467_2020_20674_MOESM8_ESM.xlsx-HNRNPA3_Down-Supplementary_Data_4_List_of_HNRNPA3_Targets_from_RNA-seq_4_sheets_total_in_this_file_Sheet_1_--_genes_downregulated_with_HNRNPA3_knockdown
Caption: in epidermal progenitors. RNA-seq data comparing HNRNPA3 knockdown versus control identified a total of 1**4**  Supplementary Data 4
Genes (628): ABCG2 ADAT2 ADGRB2 ADISSP ADORA2B AHI1 AK5 AK7 AKAP19 ALDH1B1 ALDH7A1 AMIGO2 ANGPTL2 ANKRD2 ANKRD29 ANLN APLN AREG ARHGAP11A ARHGEF19 ARHGEF25 ARHGEF39 ARL10 ARL4C ARL9 ASF1B ASIC1 ASPM ATAD2 ATAD5 ATP23 ATP5MC1 ATP6V0A4 AURKA AURKB B4GALNT4 BBS5 BCAM BIRC5 BLM BMERB1 BMP4 BOP1 BORA BRCA1 BRCA2 BRI3BP BRINP1 BRIP1 BUB1 BUB1B C10orf67 C14orf132 C21orf58 C3orf18 C4orf46 C5orf34 CA12 CABLES1 CABYR CACNB1 CAND2 CARS2 CAVIN2 CBX2 CC2D2A CCBE1 CCDC138 CCDC150 CCDC18 CCDC34 CCDC85C CCNA2 CCNB1 CCNB2 CCNE2 CCNF CDC20 CDC25C CDC45 CDC6 CDC7 CDCA2 CDCA3 CDCA5 CDCA7 CDCA7L CDCA8 CDH11 CDHR1 CDK1 CDK20 CDK4 CDKN3 CDT1 CENPA CENPE CENPF CENPI CENPM CENPO CENPW CEP128 CEP15 CEP152 CEP55 CFAP251 CFAP57 CGREF1 CHAF1A CHAF1B CHCHD10 CHEK2 CHORDC1 CHRNA5 CHST10 CHTF18 CIART CIP2A CIT CKAP2L CKS2 CLDN11 CLIC1 CLMP CLXN COA7 COL12A1 CPA4 CPAP CPNE7 CPS1 CRACR2A CTNNAL1 CXCL14 CXCL3 CXCR1 CYB5R5 CYP24A1 CYP2J2 CYP2U1 DAB2IP DBF4 DBF4B DCXR DDIAS DDX10 DENND2A DEPDC1 DEPDC1B DGLUCY DHODH DHTKD1 DIAPH3 DLGAP5 DLK2 DLL1 DNA2 DNAAF3 DNAI3 DNMT1 DOCK2 DPF1 DPYD DPYSL3 DSN1 DTL DTNB DTYMK DUT DYNC2H1 EBNA1BP2 EBPL EFNB3 EHD3 EHHADH EME1 EPB41L1 EPGN EPHX2 EPM2A EPN3 ERCC6L EREG ESCO2 EXO1 EXOSC2 EXOSC5 EZH2 F3 FABP5 FAM111B FAM13A FAM161A FAM216A FAM229B FANCA FANCB FANCD2 FANCI FANCM FBF1 FBL FBXO5 FCHO1 FEN1 FGFR3 FGFR4 FHOD3 FKBP10 FKBP11 FKBP7 FLVCR1 FMO4 FMOD FNDC10 FOXM1 FOXRED2 FSD1 FST FUS FUZ GALM GAMT GBP1 GCNT1 GDAP1 GEN1 GHDC GHR GINS1 GINS2 GINS4 GJA1 GJA5 GLDC GLRX5 GLUL GPR153 GRAMD2A GRB14 GTSE1 H2AX HADH HAGHL HAS2 HAS3 HASPIN HAUS7 HDHD5 HERC6 HIBCH HJURP HMMR HNRNPA1 HNRNPA3 HNRNPD HPDL HROB HSD11B1L IFFO2 IFI30 IFI44L IFIT1 IFNK IFT27 IFT52 IFT56 IL12RB2 IL33 IMPDH2 INPP5D INSYN2B IQGAP3 IRS1 ISG15 ITGA4 ITGB3BP JAG2 JTB KATNAL2 KCNJ5 KCNQ5 KCNS2 KHK KICS2 KIF11 KIF14 KIF15 KIF18A KIF20B KIF22 KIF23 KIF24 KIF2C KIF4A KIF4B KITLG KNL1 KPNA2 KPTN KRT14 LARGE2 LCE1E LCE1F LFNG LIAT1 LIG1 LPAR1 LRFN1 LRFN4 LRP8 LRRCC1 LYLDT1 LYPD6 MAD2L1 MAGOHB MAP1A MAPK8IP2 MBNL3 MCAM MCM10 MCM2 MCM3 MCM5 MCM7 MCM8 MECOM MELK MIS18BP1 MKI67 MMACHC MMS22L MND1 MOB3B MOCS1 MPC1 MRM1 MRPS27 MSH6 MSRB3 MTBP MTERF2 MTFR2 MTHFD1 MUTYH MX2 MXRA5 MYBL1 MYBL2 MYC MYL9 MYO3B MYPOP NAPRT NAXE NCAPD2 NCAPD3 NCAPG NCAPG2 NCAPH NDC1 NEIL2 NEIL3 NEK2 NEXN NFASC NGFR NIPSNAP1 NKD1 NLRC5 NME4 NNT NOL6 NOP56 NOS1 NOS3 NPHP1 NPM3 NRG1 NUAK1 NUBPL NUDC NUF2 NUSAP1 OAS1 OAS2 OASL OIP5 OLFML2A ORC1 ORC6 OSBPL7 P3H2 PADI3 PAICS PARN PARP1 PARPBP PASK PBK PCDH7 PCLO PCNA PCSK6 PDSS1 PER3 PES1 PIF1 PIK3C2G PIMREG PITPNM3 PKMYT1 PKN3 PLA2G4A PLCB2 PLEKHA4 PLK1 PLK4 PLPPR5 PLTP PNMA2 PNPO POC1A POLA1 POLD2 POLD3 POLE2 POLQ POLR3G POLR3K POSTN PPARGC1B PPIH PPP1R14A PRC1 PRIM1 PRKCQ PROCR PRPS1 PRR7 PRSS23 PRUNE2 PSMC3IP PSRC1 PTGER4 PTGES PTGS1 PTMA PTPRZ1 PXMP2 PYROXD2 QDPR QPCTL QTRT1 RAB36 RAB3IL1 RABEPK RAC3 RACGAP1 RAD51 RAD51AP1 RAD51D RAD54B RAD54L RANBP1 RASL10B RBMS3 RBMX RECQL4 REEP2 REXO5 RFC3 RFC4 RFC5 RIDA RIMS3 RIN1 RMI1 RMI2 RNASEH2A RNASEH2B RPA3 RPGRIP1L RPL22L1 RPL39L RRM2 RRP9 RTL10 RXYLT1 S1PR5 SAAL1 SACK1D SALL2 SAMD3 SCARA3 SCFD2 SCN2A SEMA3E SERPINE1 SERPING1 SERTAD4 SETMAR SGO1 SGO2 SH2D5 SHCBP1 SKA1 SKA3 SKIC8 SLC16A7 SLC16A9 SLC19A1 SLC1A3 SLC22A17 SLC25A15 SLC29A1 SLC35G1 SLC38A4 SLC6A11 SLC7A2 SLC8A1 SLFN13 SMARCD3 SMC2 SNCA SNRNP25 SNRNP40 SORD SOX11 SP110 SPAG5 SPATA33 SPC24 SPC25 SPOCD1 SRGAP3 SRM SRSF7 STIL STMN3 SUGCT SULT1B1 SUV39H1 SV2A SYT7 SYT8 TACC3 TAF15 TBC1D31 TCEA3 TCEAL7 TCF4 TCOF1 TEAD2 TEDC1 TEDC2 TEF TFAP4 TGFB2 TGM2 THBS2 TICRR TIMELESS TIMP3 TK1 TLL1 TMEM107 TMEM177 TMEM237 TMEM97 TMPRSS11D TNNI2 TNNI3 TNS1 TNS4 TOMM40 TONSL TOP2A TP53AIP1 TP53I11 TPX2 TRAIP TREM2 TRIM22 TRIP13 TRO TSEN2 TSLIG3A TSLIG3B TTF2 TTK TTPAL TUB TUBA1B TXNDC17 TYMS UAP1L1 UBAC1 UBE2C UBE2G2 UBE2S UBE2T UBR7 UHRF1 UPK3B USP13 VCAN VRK1 WDR4 WDR62 WDR76 WRAP53 XRCC2 XRCC3 XYLB ZNF214 ZNF239 ZNF485 ZNF488 ZNF492 ZNF584 ZNF704 ZNF883 ZPLD1 ZSCAN5A ZWILCH ZWINT

Column: 41467_2020_20674_MOESM8_ESM.xlsx-HNRNPA3_UP-Supplementary_Data_4_List_of_HNRNPA3_Targets_from_RNA-seq_4_sheets_total_in_this_file_Sheet_2_--_genes_upregulated_with_HNRNPA3_knockdown
Caption: in epidermal progenitors. RNA-seq data comparing HNRNPA3 knockdown versus control identified a total of 1**4**  Supplementary Data 4
Genes (790): A2ML1 ABCA1 ABCA12 ABCA3 ABCD1 ABCG1 ABL2 ABTB2 ACP7 ACSL1 ACVR1C ACVR2B ADAM17 ADAM19 ADAMTS14 ADGRE2 ADGRF1 ADM2 ADRB1 ADTRP AFDN AKAP13 AKR1C1 AKTIP ALDH3B2 ALDOA ALOX12B AMN1 AMPD3 AMZ1 ANKRD22 ANKRD37 ANKRD46 ANOS1 AOC2 AOC3 APOBEC3B ARFGEF3 ARHGAP30 ARHGAP31 ARHGEF2 ARHGEF37 ARHGEF40 ARID3A ARL14 ARPC1B ARRDC3 ASS1 ATF3 ATG16L2 ATG9B ATOSA ATOSB ATP10B ATP12A ATP2B4 ATP2C2 ATP6V1B2 ATP6V1C2 ATXN1 B3GNT5 B4GALT1 BAMBI BARX2 BBC3 BCL2L11 BEAN1 BFSP1 BHLHE40 BICDL2 BIK BIRC3 BKGD BLACAT1 BLTP3A BLZF1 BMAL1 BMF BMP1 BMP6 BNIP3L BNIPL BRWD1 BRWD3 BSPRY BTBD19 BTG1 BTG2 C11orf91 C12orf76 C15orf62 C1QTNF1 C1orf74 C3 C3orf52 C6orf120 C6orf52 CAB39L CACFD1 CALML5 CANT1 CAPS CASTOR1 CASZ1 CCDC149 CCDC186 CCDC50 CCL20 CCL5 CCNA1 CCNJL CD55 CD59 CD68 CD70 CD72 CD82 CD83 CDC14A CDC42BPG CDKL5 CDKN1A CDKN1B CDKN1C CDS1 CDSN CEACAM6 CEBPA CEMIP2 CFAP45 CFL2 CFLAR CGN CHAC1 CHD7 CHRNA9 CHRNB1 CHRNE CHST6 CIDEA CLCF1 CLCN5 CLDN1 CLDN16 CLDN3 CLDN4 CLDN7 CLIC3 CLIC4 CLIP4 CLMN CLTRN CMYA5 CNFN CNOT12 COBL COL13A1 CORO2B COXFA4L3 CPEB2 CPEB3 CRABP2 CRCT1 CREBRF CRYAB CSF2 CSGALNACT1 CST6 CTH CTSB CTSV CWH43 CXCL16 CXCL8 CYB5R2 CYP1A1 CYP1B1 CYSRT1 DAPK1 DAPP1 DCP2 DCUN1D3 DDIT3 DDIT4 DENND1B DENND2C DENND3 DEPP1 DHDH DLX2 DNAJB5 DNAJB9 DOP1B DPP4 DSC2 DSCAM DSG1 DSG3 DTNA DTX4 DUSP1 DUSP10 DUSP8 DYNLT3 ECM2 EEIG1 EFNA1 EGR3 EHD1 EIF4E3 ELF3 ELK3 ELOVL4 ELOVL7 EMP1 ENDOU ENO2 EPB41L4B EPHX3 ERBB3 ERFE ETS1 EVA1B EXOC6 EXPH5 F11R FA2H FAM43A FBP1 FBXO25 FBXO32 FCHO2 FERMT2 FHIP1A FICD FMNL1 FMNL3 FOXL2NB FOXO3 FSTL1 FTH1 FTL FUT2 FUT3 FXYD5 GAB2 GABARAPL1 GAREM1 GCC2 GCNT2 GDA GDPD1 GDPD3 GGT6 GJA4 GJB4 GLRX GPAT3 GPR143 GPR157 GPRC5A GPT2 GRB7 GRHL1 GRHL3 GSDMA GSDMB GSN GULP1 H1-2 H2AC6 H2BC12 H2BC4 H2BC5 H2BC8 H3C4 H3C6 H4C8 HAP1 HAPLN3 HBEGF HBP1 HCAR2 HCAR3 HDAC9 HECA HECW2 HEPHL1 HES5 HIC2 HID1 HINT3 HMBOX1 HMGA2 HMOX1 HOPX HS3ST1 HSD11B1 HSPA13 HSPB8 ICAM1 IDS IER2 IFFO1 IFITM10 IFNAR1 IFNAR2 IFNGR1 IGF2BP3 IGFBP3 IGFL1 IL1RAPL1 IL23A IL24 IL32 IL33R IL36G IL36RN IL6R ILDR1 INAVA INHBA INSIG1 IRAK2 IRF1 IRF2 IRF6 ISG20 ITGA5 ITGB2 ITGB8 ITPKC ITPRIPL2 ITSN2 IVL JAZF1 JMY JUND KCNN4 KDM3A KDM4B KDM7A KHNYN KIF13B KIF21B KLF3 KLF4 KLF9 KLHL21 KLHL24 KLHL28 KLK10 KLK11 KLK12 KLK13 KLK14 KLK6 KLK7 KPNA5 KPNA7 KRT13 KRT16 KRT19 KRT23 KRT31 KRT34 KRT78 KRT80 KRT81 KRTAP2-3 KRTDAP KSR1 KYNU L3MBTL4 LACC1 LAMA2 LAYN LCE1A LCE2C LCE3D LCE3E LEMD1 LEPR LIF LINGO2 LIPH LLGL2 LMBR1L LMO7 LMX1B LNX1 LONRF1 LOXL2 LPIN1 LRAT LRATD2 LRP10 LRRC37A3 LRRC4 LRRC8B LSR LURAP1L LY6D LYG1 LYPD3 LYPD5 LYRM1 MAB21L4 MAF MAFB MAFF MAL2 MAML3 MAOA MAP1LC3B MAP2 MAP3K7CL MAP3K8 MAPK8IP3 MAPRE2 MARCKSL1 MARCO MAST4 MATCAP2 MATN4 MC1R MCRIP1 MEOX1 METRNL MFAP2 MGAT4A MGAT4B MIDN MIF4GD MINAR1 MKX MMP10 MMP14 MMP19 MMP9 MPZL3 MSC MTHFD2 MTMR9 MUC1 MUC20 MXD1 MYCN MYEOV MYH14 MYO5B MYO5C MYRFL NAALADL2 NACC2 NAGK NATD1 NCCRP1 NCF2 NCOA3 NDRG1 NDRG4 NEBL NECTIN4 NEDD4 NEDD9 NEFM NES NFATC2 NFKB2 NFKBIA NHLRC3 NIPA1 NLRP10 NOL4L NOTCH2NLB NOTCH2NLC NOTCH3 NPC1 NPEPPS NPFFR1 NQO1 NR4A2 NRARP NT5E NUAK2 OCLN OLAH ONECUT3 OSMR OVGP1 OVOL1 OXTR PAK3 PAMR1 PANX2 PAQR6 PARD6B PCDH1 PCDH9 PCDHGA10 PCDHGA11 PCDHGA9 PCDHGB4 PCDHGB5 PCDHGB7 PCDHGC3 PCK2 PDE2A PDGFB PEDS1 PGLYRP4 PGM2L1 PHLDA2 PI3 PIEZO1 PIM1 PIP5KL1 PKD1L2 PKIB PLA2G2F PLA2G4C PLA2G4E PLAAT3 PLAG1 PLAU PLAUR PLD1 PLEKHA7 PLEKHG6 PLK3 PMAIP1 PNRC1 PODXL PPIC PPL PPP1R15A PPP1R3F PRDM1 PRLR PRR15 PRR9 PRSS22 PRSS27 PRSS8 PSAT1 PSEN1 PTPN21 PTPRJ PTPRM PTTG1IP PXDN QPCT RAB11FIP1 RAB15 RAB24 RAB3IP RAB42 RAB44 RAB5B RAB8B RAET1L RALGPS2 RAPGEF2 RASA2 RASEF RASGEF1B RASSF5 RB1CC1 RBBP8NL RBP1 RECK RELB RHBDF1 RHCG RHOC RHOV RHPN2 RIT1 RNASE7 RND1 RNF128 RNF19A RNF222 RNF223 RNF24 RNF38 ROBO4 RORA RRAD RSAD2 RUBCN RWDD2A S100A3 S100A4 S100A7 S100A8 S100A9 S100P SACK1E SAMD14 SAT1 SATB1 SATB2 SBSN SCD5 SCEL SCNN1A SDC4 SDR16C5 SECISBP2 SEMA3B SEMA4C SEMA7A SERINC3 SERPINA3 SERPINB1 SERPINB12 SERPINB2 SERPINB9 SERPINI1 SESN2 SESTD1 SGPP2 SH2D2A SH3BP5L SH3KBP1 SHROOM4 SIGIRR SIGLEC15 SKIL SLC15A1 SLC15A4 SLC16A13 SLC17A5 SLC25A45 SLC28A3 SLC2A12 SLC35D2 SLC35F4 SLC37A2 SLC41A2 SLC44A2 SLC46A3 SLC5A1 SLC6A9 SLC7A11 SLPI SMAD7 SMIM5 SMPD3 SNCG SNX24 SNX25 SNX4 SOCS2 SORT1 SOWAHB SPINT1 SPNS2 SPRR1A SPRR1B SPRR2A SPRR2D SPRR2E SPRR2G SPRR3 SPRR4 SPSB1 SPSB3 SPTBN5 SQSTM1 SRPX2 SSUH2 ST3GAL6 ST6GALNAC2 STAT5A STC2 STK40 STRADB STX11 STX3 SULT2B1 SYT14 TAB3 TACSTD2 TADA2B TAS1R3 TBL1X TCN1 TCP11L2 TEC TET3 TFAP2A TG TGM1 TGM4 TIMP2 TJP2 TJP3 TLE3 TM4SF1 TM4SF19 TMBIM1 TMC6 TMC7 TMEM125 TMEM132A TMEM217 TMEM45B TMEM47 TMEM86A TMPRSS11E TMPRSS11F TMPRSS13 TMPRSS4 TNFAIP2 TNFRSF10B TNFRSF10D TNFSF10 TNFSF15 TNIP2 TP53INP2 TPPP TPRA1 TRAK2 TRAPPC14 TRIB3 TRIM16 TRIM17 TRIM69 TRIML2 TRMT10A TRNP1 TRPV3 TTC39A TTC9 TXNRD1 UBALD2 UBE2H UBN2 UBTD2 UGCG ULBP1 ULBP2 ULK1 UNKL UPK1B USP43 USP54 VAMP5 VGLL3 VGLL4 VLDLR VNN1 VPS9D1 VSIG10 VWF WBP2 WDR45 WFDC2 WIPI1 WNT7B XDH YOD1 YPEL2 YPEL5 ZBTB10 ZBTB20 ZBTB34 ZBTB43 ZBTB46 ZBTB5 ZDHHC18 ZEB1 ZEB2 ZFP36L1 ZFYVE1 ZMYND15 ZNF267 ZNF460 ZNF467 ZNF524 ZNF678 ZNF697 ZNF750 ZNF844 ZNRF2 ZSWIM4 ZSWIM6

Column: 41467_2020_20674_MOESM6_ESM.xlsx-CRISPRi_Si_UP-Supplementary_Data_2_List_of_CPSF_Core_Targets_from_RNA-seq_4_sheets_total_in_this_file_Sheet_2_genes_upregulated_in_CPSF_CRISPRi_and_RNAi
Caption: RNA-seq analysis identified 1113 genes from RNAi and 1584 genes from CRISPRi (fold change >=**2**)  Supplementary Data 2
Genes (361): A2ML1 ABAT ABCA12 ABCA4 ABCC2 ABHD8 ABLIM2 ACYP2 ADAM19 ADAMTS1 ADPRHL1 ALDH8A1 ALOX15B ALPK3 ANGPTL4 ANKRD29 AOC2 AOC3 APOE ARRDC4 ASIC3 ATOSA ATOSB ATP12A AVIL BMPR1B BORCS7 C11orf91 C18orf32 C2orf66 C2orf81 C3orf62 C6orf52 CALB1 CALCOCO1 CALHM5 CALML3 CAPN3 CAPNS2 CARF CATSPERB CCDC13 CCDC80 CCDC92 CCND1 CCT6B CD101 CD24 CDKL3 CDKN1A CDKN2B CEACAM19 CES4A CFAP53 CFAP70 CGREF1 CLDN1 CLDN15 CLDN4 CLDN7 CLEC11A CLEC18B CLIC3 CLIP3 CMKLR2 CMYA5 CNFN CNTN3 COBL COL5A3 COX6B2 COX7A1 CRCT1 CRYAB CRYBG2 CSF2 CSKMT CTSD CTSF CTSO CWH43 CXCL3 CXCL5 CXCR1 CYGB CYP1A1 CYP1B1 DAPK1 DBNDD1 DDR2 DHFR2 DHRS1 DIRAS1 DNAI4 DNAJB6 DNHD1 DOCK3 DOK3 DPYSL4 DSC2 DSG3 DYRK1B DYSF EDA2R EME2 ENDOV EPHB3 EPHX4 ERV3-1 F8 FADS3 FAM228B FANK1 FBXL16 FBXO32 FBXW10B FER1L6 FERMT3 FGF11 FILIP1L FOLR3 FUT3 FXYD3 GAA GABARAPL1 GJA5 GJB4 GLI4 GPBAR1 GPR155 GRHL3 HBEGF HDAC9 HEPHL1 HMOX1 HYAL1 HYAL3 IDUA IFITM10 IL1RN INPP4B INPP5D ITGB6 ITGB7 ITPKC IVL JHY KCNH3 KCTD11 KIAA0825 KIF26B KLHL24 KLK10 KLK11 KPRP KRT15 KRT16 KRT19 KRT6B KRT6C KRTAP2-3 KYNU L1CAM LASP1NB LCN2 LEMD1 LEPR LIF LMF1 LOC400499 LOC728392 LRIT3 LRRC27 LRRC37A3 LRRC56 LYNX1 MAB21L3 MAF MAFB MAOA MAP6 MAPRE3 MBD5 MC1R METRNL MGAM MISP MMP10 MMP28 MOAP1 MR1 MRAS MUC1 MUC20 MUC3A MXD1 MXD4 MYCN MYL5 MYL9 MYO5B MYO5C NAP1L2 NATD1 NCKAP5 NDN NDRG4 NEB NEURL2 NICN1 NOL4L NOTCH3 NPDC1 NTNG1 NUPR1 NUTM2D ORAI3 PAQR6 PBLD PCDH1 PCDH9 PCDHGA12 PCDHGC5 PCSK1N PDK2 PEX5L PEX6 PGAP3 PGPEP1 PHLDA1 PIK3IP1 PIWIL4 PLCB4 PLD5 PLEKHM1 PLPP2 PLPPR2 PMFBP1 PNLIPRP3 PNRC1 PODXL2 PORCN PPP1R3F PRDM6 PRSS22 PSG5 PTCHD4 PTGES PTGS2 PTK6 QRICH2 RAET1L RASSF6 RCC1 REEP6 RGS18 RHCG RNF112 RRAD RSAD2 S100A3 S100A4 SACK1E SAT1 SBSN SCEL SCN8A SEC14L2 SEC31B SELPLG SERPINB10 SERPINE1 SERPING1 SERPINI1 SESN3 SEZ6L2 SHC2 SHC4 SLAMF7 SLC22A14 SLC26A4 SLC26A7 SLC39A11 SLC43A2 SLC44A5 SLC46A3 SLC4A5 SLC4A8 SLFN5 SLITRK6 SLPI SNORC SP140 SPATA18 SPMIP5 SPRED3 SPRR1A SPRR1B SPRR2A SPRR2D SPTBN5 SQSTM1 SRMS ST6GALNAC2 SULT1B1 SULT2B1 SYNC SYNE4 SYNPO2 TBX19 TCEA2 TCTA TG TGM1 THAP2 THNSL2 TIAM2 TIMP2 TINCR TLL2 TLR9 TMC4 TMC6 TMEM139 TMEM184A TMEM38A TMEM40 TMEM63C TMEM80 TMEM86A TNFAIP2 TNFRSF10C TNFSF15 TNNT2 TOB1 TOM1L2 TP53INP1 TP53INP2 TPPP TRNP1 TRPV1 TRPV3 TSPAN1 TST TXNIP VAMP5 VGLL3 VSTM2L VWA3A WNK4 WNT9A YJEFN3 YPEL3 YPEL5 ZDHHC1 ZNF425 ZNF578 ZNF596 ZNF605 ZNF862 ZPLD1
